Paper: PMC10513393
Gene lists read by software from the paper's tables and supplementary files (Rummagene). Names were converted to human gene symbols, whatever the organism studied; row order is not kept.

Column: fonc-13-1235711.nxml--Cytokine
Caption: of the roles of inflammatory cytokines in the alteration of T-cell metabolism (191) ( **Table 2**)  List of Cytokines crucial in T-cell lymphoma pathogenesis and metabolism (Source reference: 87, 191)IL-2IL-4IFN- γIL-7IL-8IL-10IL-12IL-13IL-15IL-17AIL-22IL-23IL-31IL-32IL-1 βTNF- αTGF- β
Genes (10): IL13, IL4, IL31, IL17A, IL2, IL7, IL22, IL10, IL1B, IL15
